Gene lists read by software from the paper's tables and supplementary files (Rummagene). Names were converted to human gene symbols, whatever the organism studied; row order is not kept.

Genes (10): NOTCH2, PKD2, COL4A3, ZNF423, CDKN1C, PBX1, ROBO2, ALG8, PKD1, KMT2D
Column: 12920_2023_1747_MOESM1_ESM.docx-0-Unnamed_8
Caption: suspicion, age at recruitment and family history is provided in Additional File 1 Table **S1**  Supplementary Material 1

Paper: PMC10680258
